Paper: PMC7021551
Source: Rummagene, which extracts columns of genes from supplementary tables. Genes are given as human symbols even where the study used another organism, and not in the table's order.

Column: mmc1.docx-0-Selection_of_mutant_genes_for_multivariate_Cox_regression_by_univariate_Cox_regression_Univariate_Cox_TCGA; mmc1.docx-1-Selection_of_mutant_genes_for_multivariate_Cox_regression_by_univariate_Cox_regression_TCGA_non-APL; mmc1.docx-2-Selection_of_mutant_genes_for_multivariate_Cox_regression_by_univariate_Cox_regression_Univariate_Cox_CN-AML_in_TCGA
Genes (12): DNMT3A, FLT3, IDH1, IDH2, KRAS, NPM1, NRAS, PTPN11, RUNX1, TET2, TP53, WT1
